Paper: PMC13678327
Source: Rummagene, which extracts columns of genes from supplementary tables. Genes are given as human symbols even where the study used another organism, and not in the table's order.

Column: v1.xml-Table_1-Gene
Genes (14): ABCC6, ADA2, ADAMTS13, COL3A1, CTSA, FBN1, GLA, HBB, HTRA1, NF1, NOTCH3, PRKAR1A, RNF213, TREX1
